Paper: PMC2855195
Gene lists read by software from the paper's tables and supplementary files (Rummagene). Names were converted to human gene symbols, whatever the organism studied; row order is not kept.

Column: cmo-2-2008-169.nxml--Gene_name
Caption: Primer sequences and conditions for RT-PCR analysisDVL2FZD1FZD2FZD3FZD6LRP5LRP6SFRP1SFRP2SFRP3SFRP4SFRP5WNT1WNT3AWNT5AWNT11CADHVIMCTNNB1
Genes (18): CTNNB1, DVL2, FRZB, FZD1, FZD2, FZD3, FZD6, LRP5, LRP6, SFRP1, SFRP2, SFRP4, SFRP5, VIM, WNT1, WNT11, WNT3A, WNT5A
